Source: Rummagene, which extracts columns of genes from supplementary tables. Genes are given as human symbols even where the study used another organism, and not in the table's order.

Genes (37): INSIG1, ACTB, PLXNA4, KCNJ8, LDLR, ITGB2, IL1RN, DHRS2, CYP27A1, FAM149A, DDB1, SLC4A8, CDKN1B, SQLE, PLEKHF1, CUL4B, SHISA2, CDKN1A, NPY5R, KDM5B, FIGN, GATA3, BMAL1, HSPB8, SELL, MUC5B, INSIG2, FOXO1, HMGCR, FDFT1, IL1R1, TFF1, NEGR1, FHL1, RHOB, BGN, MST1R
Column: 41419_2026_8438_MOESM1_ESM.docx-2-Gene

Genes (33): NLRP2, MCM3, CDK4, PRMT5, HSPA5, PPM1B, KIF11, FLNA, ILF2, VIM, RBBP7, HSPA1A, RBBP4, IQGAP1, DDB1, MTA2, RIOK1, PSMD11, MTHFD1, PRMT1, HUWE1, DDX21, PSMB5, MATR3, PARP1, KDM5B, TRIM28, KRT10, SLC25A5, HSPA8, HNRNPU, WDR26, WRNIP1
Column: 41419_2026_8438_MOESM1_ESM.docx-3-Description

Genes (9): FOXO1, CDKN1A, GAPDH, RHOB, CDKN1B, INSIG2, BMAL1, INSIG1, GATA3
Column: 41419_2026_8438_MOESM1_ESM.docx-4-Gene

Paper: PMC12894857
